Paper: PMC4627084
Source: Rummagene, which extracts columns of genes from supplementary tables. Genes are given as human symbols even where the study used another organism, and not in the table's order.

Column: supp_gkv922_SupTables.xlsx-S9-Supplementary_Table_S9_Differentially_expressed_mRNAs_genes_in_Luminal_B_as_compared_to_Luminal_A_ER_PR_HER2-_tumor_subtypes
Caption: SUPPLEMENTARY DATA
Genes (269): ADCK5, ADRM1, ALDOA, ALYREF, ANLN, ARHGAP11A, ARHGAP33, ARHGEF39, ASPM, ATAD2, ATAD3A, ATAD3B, ATG3, ATP6V1H, AURKA, AURKB, BIRC5, BORA, BRF1, BRIX1, BUB1, BUB1B, C21orf58, CACYBP, CBX3, CCDC167, CCHCR1, CCNA2, CCNB2, CCNE2, CCNF, CCT5, CDC20, CDC25A, CDC25C, CDC45, CDC6, CDC7, CDCA3, CDCA4, CDCA5, CDCA8, CDKN2D, CDKN3, CDT1, CENPA, CENPE, CENPF, CENPL, CENPM, CENPN, CENPW, CEP55, CHRAC1, CHTF18, CKAP2, CKAP2L, CKS1B, CKS2, COPS5, COX17, CSTF3, CTPS1, CWF19L1, CXXC1, CYC1, DBF4B, DDX39A, DDX56, DEPDC1B, DIAPH3, DLGAP5, DNMT1, DSCC1, DTYMK, E2F1, E2F7, ECT2, ELOC, EMC9, EMG1, ERCC6L, ESPL1, ESRP1, EXO1, EXOSC4, EXOSC9, EZH2, FANCA, FANCG, FASTKD4, FEN1, FOXM1, FOXRED1, FRAT2, GEN1, GINS1, GINS4, GOT1, GTSE1, H2AZ1, HAUS8, HJURP, HMGB2, HMMR, HNRNPA2B1, HNRNPH1, HROB, HSF1, ILKAP, INCENP, INO80E, IQGAP3, KIF11, KIF14, KIF18A, KIF18B, KIF20A, KIF22, KIF23, KIF2C, KIF4A, KIFC1, KIFC2, KNSTRN, KNTC1, LAPTM4B, LIG1, LMNB1, LRR1, LRRC45, MAD2L1, MBD4, MCM10, MCM2, MCM3, MCM4, MCM7, MCRS1, MELK, METTL17, MIX23, MLF2, MROH1, MRPL12, MRPL15, MRPL51, MRPS12, MRPS17, MRS2, MTBP, MTHFD1, MXD3, MYO19, NAT10, NCAPD2, NCAPD3, NCAPG, NCAPH, NDC80, NDUFS6, NEK2, NGDN, NOP16, NOP2, NOP58, NSUN5, NUF2, NUP85, NUSAP1, ORC6, OTUD6B, PAFAH1B3, PARP2, PCK2, PCNA, PDRG1, PGP, PIDD1, PIMREG, PKMYT1, PLK1, PLK4, POC1A, POLA2, POLQ, POLR2K, PPFIA3, PPIA, PPP5C, PSMA6, PSMC3IP, PSMG3, PSPH, PSRC1, PTTG1, PUF60, RACGAP1, RAD51, RAD51AP1, RAD54B, RAD54L, RANBP1, RBIS, RBM14, RECQL4, RFC3, RFC4, RHNO1, RMC1, RNASEH2A, RRS1, RUMY2, SACK1D, SDR39U1, SGO2, SKA1, SKA3, SKP2, SLC25A19, SLC52A2, SMC4, SMPD4, SNRPA, SNRPD1, SPAG5, SPC25, SPDL1, SPIDR, SRRT, SRSF2, SRSF7, STMN1, TACC3, TARBP2, TBC1D31, TCEA1, TEDC2, THEM6, TIMCC, TIMELESS, TK1, TMEM106C, TMEM68, TOMM40, TONSL, TOP2A, TOPBP1, TPI1, TPX2, TRA2B, TRAIP, TRIP13, TRMT61A, TROAP, TSEN54, TTC13, TTK, TUBA1B, TYMS, UBE2C, UBE2T, UBE2V2, UHRF1, VRK1, WDR62, WDR74, XPOT, XRCC3

Column: supp_gkv922_SupTables.xlsx-S9-Unnamed_1
Caption: SUPPLEMENTARY DATA
Genes (123): A2M, ACO1, ACVR1, ADGRA2, ADGRL2, AFF1, AKAP13, ARHGAP31, ARHGEF10, ARL15, BBS12, BMPR2, CALCRL, CALD1, CCN2, CD93, CDC14B, CNN3, COL16A1, CREB3L2, CRTAP, CTNND1, CYYR1, DHX32, DIXDC1, DLC1, DNAJB4, DOCK1, EFCAB14, EGFLAM, EHD2, ELK3, EMP1, EVI5, F2R, F2RL2, FAM114A1, FAM171A1, FAM229B, FAT4, FEZ2, FHOD3, FKBP7, FOXC1, FRMD4B, FRZB, FYCO1, GABARAPL1, GAS7, GJA5, GNG12, GRAMD2B, GSN, H6PD, HBP1, HEG1, ID4, IL1RAP, JAG1, JAM2, JAM3, KIAA1671, KIRREL1, KRT14, LAMA2, LAMP5, LATS2, LEPROT, LUZP1, MALL, MCL1, MEIS2, MIDN, MSRB3, MYLK, NFE2L2, NRP1, OSMR, P3H2, PABIR1, PARVA, PCSK5, PDGFD, PKD2, PLA2R1, PLSCR4, PLXDC2, PROS1, PTPN21, PTPRB, PTPRM, RAB11FIP5, RASL12, RBMS2, RHOJ, RPS6KA2, RUNX1, SCPEP1, SH3D19, SH3GLB1, SHE, SHROOM4, SLC8B1, SLIT2, SORBS2, SPARCL1, STARD8, STX12, SYNPO, TCF12, TEK, THSD1, TJP1, TLR3, TM4SF18, TNFAIP6, TTC28, UTRN, VAMP3, VWA5A, WWTR1, YAP1, ZEB1
